Paper: PMC8761210
Gene lists read by software from the paper's tables and supplementary files (Rummagene). Names were converted to human gene symbols, whatever the organism studied; row order is not kept.

Column: NIHMS1716879-supplement-Supplemenraty_table_2.xlsx-Combined-Supplementary_table_1_Top_differential_expressed_gene_in_the_3_indicated_comparisons
Caption: groups (Fig. 1C). The top 50 up and down regulated genes are listed in **Supplementary Table 2**
Genes (48): ABCF1, ANKRD20A1, ARL15, C11orf58, CCDC138, CCDC77, CLIC3, DDX5, DMAC1, DNAH12, EGLN2, FRA10AC1, GCAT, GTF2A1, HPGD, IFNA6, KMT2C, KRAS, KRT10, KRT7, LONRF1, NEMP2, NRN1, ORC2, PARVA, PELI2, POLR2B, POTEF, PSG11, PUM3, RDH14, RFTN2, RGS6, SAA2, SERPINB5, SERTAD1, TBC1D12, TBCA, TBP, THAP5, TNRC6C, TPRN, TRPM5, TTBK2, UCK1, XYLT2, ZBBX, ZNHIT2

Column: NIHMS1716879-supplement-Supplemenraty_table_2.xlsx-Combined-Unnamed_5
Caption: groups (Fig. 1C). The top 50 up and down regulated genes are listed in **Supplementary Table 2**
Genes (49): ACCSL, ACSM2A, ALOXE3, AP4B1, B4GALT3, BRI3BP, C2, CCL16, CD1C, CD28, CNN1, COLEC10, CYP11A1, DDX11, DDX39B, DEFB110, DKKL1, FAM170A, GOLGA6L6, KIR3DL3, LOXL2, LPCAT3, LSM14A, MBD3L2B, MCM5, MS4A8, NOX4, NPM1, ODF4, OR5BS1, OR6T1, OR8B8, PNKD, RPS13, SIRPB2, SLC11A1, SPRR1B, SREBF2, SUFU, TAS2R14, TMEM141, TP53AIP1, TSPAN15, TXLNA, WDR75, ZNF501, ZNF521, ZNF585B, ZNF609

Column: NIHMS1716879-supplement-Supplemenraty_table_2.xlsx-Super_Deep_0_05-Gene_name
Caption: groups (Fig. 1C). The top 50 up and down regulated genes are listed in **Supplementary Table 2**
Genes (197): ABCF1, ACCSL, ACSM2A, ADCY8, ADGRG1, ADGRL3, AK8, ALOXE3, AMBRA1, ANAPC5, ANKRD20A1, ANKRD52, AP4B1, APOBEC3A, ARHGAP32, ARL15, ARL4AP5, ASL, ATG4B, ATP2B2, B4GALT3, BMPR1B, BOC, BRI3BP, C11orf58, C2, C6, CCDC138, CCDC77, CCDC85C, CCL16, CD1C, CD28, CDK17, CDK5RAP1, CDKN2A, CEBPB, CLDN9, CLIC3, CNN1, COLEC10, CPM, CSF2RB, CTBP2, CYP11A1, DDX11, DDX39B, DDX5, DEFB110, DIO1, DKKL1, DMAC1, DNAH12, DTX2, EFEMP1, EGLN2, ELMOD1, ETFBKMT, EXOSC1, FAM124B, FAM170A, FIP1L1, FKBP7, FRA10AC1, FRAT2, FSCN2, GCAT, GOLGA6L6, GRM7, GTF2A1, HPGD, ICAM3, IFNA6, IL18, KBTBD4, KCNE3, KIR3DL3, KLHL23, KMT2C, KRAS, KRT10, KRT7, LMX1B, LONRF1, LOXL2, LPCAT3, LRRC56, LSM14A, MARK3, MBD3L2B, MCM5, MFHAS1, MFSD11, MRPL3, MS4A8, MTNR1B, MXRA7, MYH1, NAA16, NEMP2, NKIRAS1, NOX4, NPM1, NRAP, NRN1, ODF4, OR13C4, OR4D6, OR52E6, OR5BS1, OR5M8, OR6T1, OR8B8, ORAI2, ORC2, OSBP2, PARVA, PDCL, PELI2, PGCKA1, PLEKHB2, PMS2, PNKD, POC1B, POLR2B, POTEF, PPIL3, PRPF40B, PRPF8, PSG11, PSG3, PUM3, RANBP2, RDH14, RFTN2, RGS6, RHOA, RPLP1, RPS13, RTCB, SAA2, SAMD14, SCRN3, SERPINB5, SERTAD1, SESTD1, SFR1, SIRPB2, SLC11A1, SLC2A10, SLC35D4, SOFU1, SOWAHC, SOX7, SPRR1B, SREBF2, SSBP2, SUFU, TAF10, TAS2R14, TBC1D12, TBCA, TBP, TET2, THAP5, THUMPD2, TM9SF1, TM9SF4, TMEM141, TMEM185B, TMEM214, TMEM219, TNFRSF21, TNRC6C, TP53AIP1, TPRN, TRPM5, TSPAN15, TTBK2, TTC23, TTC23L, TXLNA, TYRO3, UCK1, VPS11, WDR75, WNT2, XYLT2, YAF2, ZBBX, ZDHHC3, ZNF501, ZNF521, ZNF585B, ZNF609, ZNHIT2, ZRANB3

Column: NIHMS1716879-supplement-Supplemenraty_table_2.xlsx-Super_Deep_upregulated-Gene_name
Caption: groups (Fig. 1C). The top 50 up and down regulated genes are listed in **Supplementary Table 2**
Genes (40): ABCF1, ANKRD20A1, ARL15, C11orf58, CCDC138, CLIC3, DDX5, DMAC1, DNAH12, EGLN2, FRA10AC1, GCAT, HPGD, IFNA6, KRAS, KRT7, LONRF1, NEMP2, NRN1, PARVA, PELI2, POLR2B, POTEF, PSG11, PUM3, RDH14, RFTN2, SAA2, SERPINB5, SERTAD1, TBC1D12, TBCA, TBP, THAP5, TNRC6C, TPRN, TTBK2, XYLT2, ZBBX, ZNHIT2

Column: NIHMS1716879-supplement-Supplemenraty_table_2.xlsx-Super_Deep_downregulated-Gene_name
Caption: groups (Fig. 1C). The top 50 up and down regulated genes are listed in **Supplementary Table 2**
Genes (41): ACSM2A, ALOXE3, AP4B1, B4GALT3, BRI3BP, C2, CCL16, CD1C, CD28, CNN1, COLEC10, CYP11A1, DDX11, DDX39B, DKKL1, GOLGA6L6, KIR3DL3, LOXL2, LPCAT3, LSM14A, MBD3L2B, MS4A8, NOX4, NPM1, ODF4, OR5BS1, OR6T1, PNKD, RPS13, SLC11A1, SPRR1B, SUFU, TAS2R14, TMEM141, TSPAN15, TXLNA, WDR75, ZNF501, ZNF521, ZNF585B, ZNF609

Column: NIHMS1716879-supplement-Supplemenraty_table_2.xlsx-Super_0_05-Gene_name
Caption: groups (Fig. 1C). The top 50 up and down regulated genes are listed in **Supplementary Table 2**
Genes (172): ABCF1, ACCSL, ACSM2A, ADGRG1, AK8, ALOXE3, AMBRA1, ANAPC5, ANKRD20A1, ANKRD52, AP4B1, APOBEC3A, ARHGAP31, ARHGAP32, ARL15, ASL, ATG4B, ATP2B2, B4GALT3, BMPR1B, BOC, BRI3BP, C11orf58, C2, C6, CCDC138, CCDC77, CCL16, CD1C, CD28, CEBPB, CFAP299, CLDN9, CLIC3, CNN1, COLEC10, CPM, CSF2RB, CTBP2, CYP11A1, DDX11, DDX39B, DDX5, DEFB110, DIO1, DKKL1, DMAC1, DNAH12, DTX2, EFEMP1, EGLN2, ELMOD1, FAM124B, FAM170A, FIP1L1, FKBP7, FRA10AC1, FRAT2, FSCN2, GCAT, GOLGA6L6, GRM7, HPGD, ICAM3, IFNA6, IL18, INTS4, KBTBD4, KCNE3, KIR3DL3, KLHL23, KRAS, KRT10, KRT7, LONRF1, LOXL2, LPCAT3, LSM14A, MARK3, MBD3L2B, MCM5, MFHAS1, MFSD11, MRPL3, MS4A8, MTNR1B, MXRA7, MYH1, NEMP2, NOX4, NPM1, NRN1, ODF4, OR13C4, OR4D6, OR5BS1, OR5M8, OR6T1, OR8B8, ORAI2, ORC2, PARVA, PDCL, PELI2, PLEKHB2, PMS2, PNKD, POC1B, POLR2B, POTEF, PPIL3, PRPF40B, PRPF8, PSG11, PSG3, PUM3, RANBP2, RDH14, RFTN2, RGS6, RPLP1, RPS13, SAA2, SCRN3, SERPINB5, SERTAD1, SESTD1, SFR1, SIRPB2, SLC11A1, SLC2A10, SLC35D4, SOFU1, SOWAHC, SOX7, SPRR1B, SREBF2, SSBP2, SUFU, TAF10, TAS2R14, TBC1D12, TBCA, TBP, TET2, THAP5, THUMPD2, TM9SF1, TM9SF4, TMEM141, TNFRSF21, TNRC6C, TP53AIP1, TPRN, TRPM5, TSPAN15, TTBK2, TTC23, TTC23L, TXLNA, TYRO3, UCK1, WDR75, WNT2, XYLT2, ZBBX, ZDHHC3, ZNF501, ZNF521, ZNF585B, ZNF609, ZNHIT2

Column: NIHMS1716879-supplement-Supplemenraty_table_2.xlsx-Super_upregulated-Gene_name
Caption: groups (Fig. 1C). The top 50 up and down regulated genes are listed in **Supplementary Table 2**
Genes (38): ABCF1, ANKRD20A1, ARL15, C11orf58, CCDC138, CCDC77, CLIC3, DDX5, DMAC1, DNAH12, EGLN2, FRA10AC1, GCAT, HPGD, IFNA6, KRAS, KRT10, LONRF1, NEMP2, NRN1, ORC2, PARVA, PELI2, POTEF, PSG11, PUM3, RDH14, RFTN2, SERPINB5, SERTAD1, TBC1D12, TBP, THAP5, TNRC6C, TTBK2, XYLT2, ZBBX, ZNHIT2

Column: NIHMS1716879-supplement-Supplemenraty_table_2.xlsx-Super_downregulated-Gene_name
Caption: groups (Fig. 1C). The top 50 up and down regulated genes are listed in **Supplementary Table 2**
Genes (42): ACSM2A, ALOXE3, AP4B1, B4GALT3, BRI3BP, C2, CCL16, CD1C, CD28, CNN1, COLEC10, DDX11, DDX39B, DKKL1, FAM170A, GOLGA6L6, KIR3DL3, LOXL2, LPCAT3, LSM14A, MBD3L2B, MCM5, MS4A8, NOX4, NPM1, ODF4, OR5BS1, OR6T1, PNKD, RPS13, SLC11A1, SPRR1B, SREBF2, SUFU, TAS2R14, TMEM141, TSPAN15, TXLNA, ZNF501, ZNF521, ZNF585B, ZNF609

Column: NIHMS1716879-supplement-Supplemenraty_table_2.xlsx-Deep_0_05-Gene_name
Caption: groups (Fig. 1C). The top 50 up and down regulated genes are listed in **Supplementary Table 2**
Genes (135): ABCF1, ACCSL, ACSM2A, ADGRG1, ALOXE3, ANKRD20A1, AP4B1, ARL15, ASL, ATG4B, ATP2B2, B4GALT3, BOC, BRI3BP, C11orf58, C2, C6, CCDC138, CCDC77, CCDC85C, CCL16, CD1C, CD28, CLIC3, CNN1, COLEC10, CPM, CYP11A1, DDX11, DDX39B, DDX5, DEFB110, DIO1, DKKL1, DMAC1, DNAH12, EFEMP1, EGLN2, FAM124B, FAM170A, FIP1L1, FRA10AC1, GCAT, GOLGA6L6, GTF2A1, HPGD, ICAM3, IFNA6, IL18, KBTBD4, KIR3DL3, KMT2C, KRAS, KRT10, KRT7, LMX1B, LONRF1, LOXL2, LPCAT3, LRRC56, LSM14A, MARK3, MBD3L2B, MFSD11, MRPL3, MS4A8, MTNR1B, MYH1, NEMP2, NOX4, NPM1, NRAP, NRN1, ODF4, OR13C4, OR4D6, OR5BS1, OR6T1, OR8B8, ORAI2, ORC2, PARVA, PELI2, PMS2, PNKD, POLR2B, POTEF, PRPF8, PSG11, PUM3, RDH14, RFTN2, RGS6, RPS13, SAA2, SERPINB5, SERTAD1, SESTD1, SIRPB2, SLC11A1, SLC35D4, SPRR1B, SREBF2, SSBP2, SUFU, TAS2R14, TBC1D12, TBCA, TBP, THAP5, THUMPD2, TM9SF4, TMEM141, TNFRSF21, TNRC6C, TP53AIP1, TPRN, TRPM5, TSPAN15, TTBK2, TTC23, TXLNA, TYRO3, UCK1, VPS11, WDR75, WNT2, XYLT2, ZBBX, ZDHHC3, ZNF501, ZNF521, ZNF585B, ZNF609, ZNHIT2

Column: NIHMS1716879-supplement-Supplemenraty_table_2.xlsx-Deep_upregulated-Gene_name
Caption: groups (Fig. 1C). The top 50 up and down regulated genes are listed in **Supplementary Table 2**
Genes (42): ABCF1, ANKRD20A1, ARL15, C11orf58, CCDC138, CLIC3, DDX5, DMAC1, DNAH12, FRA10AC1, GCAT, GTF2A1, HPGD, IFNA6, KMT2C, KRAS, KRT7, LONRF1, NRN1, PARVA, PELI2, POLR2B, POTEF, PSG11, PUM3, RFTN2, RGS6, SAA2, SERPINB5, SERTAD1, TBC1D12, TBCA, TBP, THAP5, TNRC6C, TPRN, TRPM5, TTBK2, UCK1, XYLT2, ZBBX, ZNHIT2

Column: NIHMS1716879-supplement-Supplemenraty_table_2.xlsx-Deep_downregulated-Gene_name
Caption: groups (Fig. 1C). The top 50 up and down regulated genes are listed in **Supplementary Table 2**
Genes (43): ACCSL, ACSM2A, ALOXE3, AP4B1, B4GALT3, BRI3BP, C2, CCL16, CD1C, CD28, CNN1, COLEC10, CYP11A1, DDX39B, DEFB110, DKKL1, GOLGA6L6, KIR3DL3, LOXL2, LPCAT3, LSM14A, MBD3L2B, MS4A8, NOX4, NPM1, ODF4, OR5BS1, OR6T1, OR8B8, PNKD, RPS13, SIRPB2, SLC11A1, SPRR1B, TAS2R14, TMEM141, TP53AIP1, TSPAN15, WDR75, ZNF501, ZNF521, ZNF585B, ZNF609
